Paper: PMC11364178
Source: Rummagene, which extracts columns of genes from supplementary tables. Genes are given as human symbols even where the study used another organism, and not in the table's order.

Column: tvst-13-8-44_s001.pdf-257-Gene
Genes (7): ADGRV1 EYS PRPF31 RHO RP1 RPGR USH2A
